Paper: PMC10806268 (part 34 of 167)
Source: Rummagene, which extracts columns of genes from supplementary tables. Genes are given as human symbols even where the study used another organism, and not in the table's order.

Column: mmc5.xlsx-h_all_v2022_1_Hs_symbols-Unnamed_104
Genes (1746): AAAS, ABAT, ABCA1, ABCA2, ABCA3, ABCB1, ABCB4, ABCC11, ABCC8, ABHD2, ABI3, ABI3BP, ABL1, ABR, ACACA, ACACB, ACAT1, ACE2, ACLY, ACOT11, ACSM2A, ACTL6A, ACTN2, ACTR10, ACVR1C, ACVR2B, ADAMTSL1, ADCY10, ADD2, ADGRB3, ADGRF5, ADH4, ADIPOQ, ADORA1, ADORA2A, ADRB2, AFAP1L2, AGAP2, AGAP3, AGO2, AGPAT1, AGTR2, AIF1, AIFM1, AIRE, AJAP1, AK4, AKR1C3, AKT1, AKT2, ALAS2, ALDH1B1, ALDH3A2, ALDOB, ALKBH7, ALOX12, ALOX15B, ALPK2, ALX1, AMH, AMOTL1, ANGPT1, ANK2, ANK3, ANO4, ANO9, ANOS1, ANXA1, ANXA4, ANXA6, AOC3, AP1S2, AP3M2, APBB1, APEX2, APH1A, APLN, APLNR, APOA2, APOA4, APOBEC3G, APOC1, APOC3, APOD, APOL1, APP, APPL2, APRT, AQP4, ARC, ARCN1, AREG, ARFGAP3, ARFIP2, ARG1, ARG2, ARHGAP24, ARHGAP32, ARHGAP35, ARHGAP44, ARHGEF2, ARHGEF6, ARHGEF7, ARID1A, ARID2, ARID5A, ARL11, ARL4A, ARL6IP1, ARPC5, ARRB1, ARRB2, ARSA, ART4, ASAH2, ASIC1, ASRGL1, ATAD5, ATF4, ATF6, ATG16L1, ATG4B, ATG5, ATIC, ATM, ATP11B, ATP12A, ATP13A2, ATP1A1, ATP1A2, ATP1A4, ATP2A2, ATP2B1, ATP2B4, ATP5F1B, ATP5MC1, ATP5PO, ATP6V0A1, ATP6V1A, ATP6V1C2, ATP7A, ATP8A2, ATRIP, ATRX, AURKB, AVPR1B, AZIN2, B3GALT6, B3GAT3, B9D1, BACE1, BAD, BAG2, BAG4, BAK1, BAP1, BBS4, BBS5, BBS7, BCAR3, BCL2, BCL2L1, BCL7B, BCOR, BCORL1, BCS1L, BECN1, BEST2, BEST4, BGLAP, BHLHA15, BIN1, BIRC5, BLM, BMAL1, BMF, BMI1, BMP1, BMP10, BMP2, BMP5, BMP6, BMPR1A, BRD4, BRD7, BRD8, BRDT, BSG, BTC, BTG3, BUB1, C1QTNF12, C1QTNF3, C2CD2L, C4BPB, C5, C9orf72, CABP1, CACNA1A, CACNA2D3, CACNB2, CACNB3, CACNG4, CADM3, CADM4, CALB1, CALM1, CALR, CAMK2D, CAMSAP2, CAMSAP3, CAPNS2, CAPRIN2, CAPZB, CARD11, CARMIL3, CARS2, CASK, CASP3, CASP6, CASP8, CASQ1, CASQ2, CASTOR2, CATSPERE, CAV1, CBFA2T3, CBLB, CBR1, CBS, CBX4, CCDC40, CCDC88C, CCL19, CCL3L1, CCL3L3, CCNT1, CCNT2, CCR2, CCR5, CCR6, CCR9, CD1E, CD200, CD247, CD274, CD320, CD36, CD46, CD58, CD74, CD79A, CDC20, CDC45, CDC6, CDCA8, CDH24, CDH26, CDH4, CDK16, CDK2, CDK5R2, CDK5RAP2, CDKN2AIP, CDKN2B, CDT1, CEACAM1, CEACAM8, CEL, CELSR2, CEMIP, CENPC, CENPF, CENPN, CENPP, CENPV, CEP120, CEP162, CEP43, CERS4, CFAP43, CFAP47, CFAP70, CFAP90, CFB, CHD4, CHEK1, CHEK2, CHGA, CHI3L1, CHMP1A, CHMP1B, CHMP2A, CHMP3, CHN1, CHP2, CHRM2, CHRM4, CHRM5, CHRNA1, CHRNA3, CHRNA4, CHRNB2, CHUK, CIAO3, CIDEA, CIPC, CISH, CLASP2, CLCF1, CLCN1, CLCN5, CLDN5, CLDN7, CLDN9, CLEC4G, CLEC7A, CLIC1, CLIC2, CLN3, CLNS1A, CLPX, CLTC, CMKLR1, CNGA4, CNN2, CNOT10, CNOT12, CNOT2, CNOT3, CNR1, CNTN1, CNTN3, COBL, COG5, COL12A1, COL1A1, COL1A2, COL22A1, COL27A1, COL2A1, COL4A1, COL4A6, COL5A1, COMP, COPE, COPS7A, COPS8, COQ6, CORO1A, CORO1B, COX11, COX6A2, COX6B1, COX6B2, COX7B, COX8A, CPD, CPN1, CRB2, CREB1, CREBBP, CRH, CRIPTO, CRK, CRKL, CRLF2, CRLF3, CRY1, CRYAA, CRYM, CSF1, CSF1R, CSF3, CSH1, CSK, CSNK1A1, CSNK2A2, CSNK2B, CST11, CST2, CST4, CTAGE9, CTCF, CTF1, CTHRC1, CTNND2, CTSL, CTSZ, CX3CL1, CXCL10, CXCL5, CXCL9, CXCR2, CXCR3, CYBRD1, CYFIP1, CYP1A1, CYP1B1, CYP2A6, CYP2J2, CYP4F12, CYP4F22, CYP7B1, CYTH4, DAB2, DACT1, DAG1, DALRD3, DAPK3, DAZ1, DBH, DCP1B, DCTD, DDA1, DDI2, DDIT4, DDR2, DDT, DDX11, DDX3X, DDX53, DDX54, DEFA1B, DGAT1, DGCR6L, DHFR, DHRS7B, DHX58, DHX9, DIAPH1, DIO2, DIRAS1, DKK1, DKK4, DKKL1, DLG1, DLG2, DLG4, DLL1, DMD, DNAH5, DNAH8, DNAI3, DNAI7, DNAJB14, DNAJC13, DNASE1L2, DNASE1L3, DNMT1, DOCK9, DPP4, DPY19L2, DPYD, DPYSL4, DR1, DRAM2, DRD1, DRD2, DRD3, DRGX, DROSHA, DSC1, DSC2, DST, DUOX1, DUS1L, DUSP1, DUSP10, DUSP18, DUSP2, DUSP22, DUSP3, DVL2, DYNC2I1, DYNLL1, E2F4, EAF2, ECPAS, EDN3, EDNRB, EEA1, EFNA1, EFNA5, EFNB2, EFNB3, EGF, EGFR, EGR1, EIF1AY, EIF2B5, EIF3C, EIF3E, ELAVL3, ELK1, ELOB, ELOVL2, ELOVL3, ELOVL6, ELOVL7, ELP3, EMG1, EMILIN1, ENO1, ENPP4, ENSA, EOMES, EP400, EPHA1, EPHB3, EPHX1, EPM2AIP1, EPO, EPRS1, ERCC1, ERCC2, ERCC3, EREG, ERI3, ERLIN1, ERP29, ERVFRD-1, ESR1, ETFB, ETV5, EVL, EVX1, EXOC1, EXOC3, EXOSC9, EXT1, EYA1, EYA2, F2R, F2RL1, F2RL3, F3, F8A2, FABP4, FAF1, FAM110C, FAM20A, FAM20C, FANCL, FARP1, FAXDC2, FBL, FBN1, FBP1, FBXO11, FBXO2, FBXO25, FBXO38, FBXO5, FBXO7, FBXW7, FERMT2, FETUB, FFAR4, FGB, FGD4, FGF10, FGF14, FGF2, FGF20, FGF9, FGFR1, FGFR2, FGL2, FLCN, FLNA, FLOT2, FNBP4, FOLR2, FOS, FOSB, FOSL1, FOXA1, FOXC1, FOXC2, FOXD1, FOXF1, FOXJ3, FOXM1, FOXO4, FOXO6, FOXP3, FPR2, FRMD7, FSHB, FSTL4, FUT2, FUT7, FZD2, FZD5, FZR1, GABARAP, GABARAPL2, GABBR1, GABRA3, GABRB1, GABRG2, GABRQ, GAD1, GADD45A, GALNS, GALNT2, GALR2, GANAB, GART, GATAD2B, GBA1, GCC2, GCH1, GCNT3, GDAP1, GDF5, GDF7, GDNF, GEMIN7, GFER, GFI1, GGA3, GHRHR, GHRL, GHSR, GIP, GJA1, GJD3, GLDC, GLI1, GLI3, GLMN, GLRA2, GLRB, GLUL, GNA11, GNAI2, GNAI3, GNG10, GNGT1, GNPAT, GNPDA2, GOLGA8S, GPAT2, GPC1, GPC3, GPD1L, GPER1, GPI, GPLD1, GPM6A, GPR27, GPR3, GPR37L1, GPR65, GPSM2, GPX1, GRAMD1A, GRAP, GRB2, GRIA3, GRIK3, GRIN2B, GRIN2D, GRK4, GRM7, GSK3B, GSN, GSTM2, GTF2F2, GYS2, H2AC11, H2AC19, H2AC4, H2AC8, H2BC10, H2BC12, H2BC13, H2BC18, H2BC21, H2BC3, H2BK1, H3-3A, H3C1, H3C10, H3C2, H3C4, H3C6, H3C7, H3C8, H4C1, H4C12, H4C15, H4C3, H4C9, HACL1, HADHB, HAMP, HAS2, HDAC1, HDAC11, HDAC2, HDAC4, HEBP1, HECW1, HECW2, HEPH, HES5, HEY1, HEY2, HFE, HHIP, HHLA2, HIF1A, HIPK1, HK1, HLA-DMB, HLA-DQA1, HLA-DQB1, HLA-G, HMGA1, HMMR, HMOX2, HNF1A, HNRNPA0, HNRNPA1, HNRNPA2B1, HNRNPD, HOOK2, HOXA4, HOXC13, HOXD13, HP, HPCA, HPR, HPRT1, HPSE, HRAS, HRG, HSD17B3, HSD3B1, HSF2BP, HSP90AA1, HSP90AB1, HSPA5, HSPBP1, HTR1A, HTR2B, HTR2C, HTR3C, HTR4, HTR7, HTRA2, HTRA4, HTT, ICE1, ICOSLG, IDH1, IDO1, IFIT1, IFNA10, IFNA5, IFNA7, IFNG, IFT20, IFT27, IFT38, IGF1R, IGFBP7, IKBKG, IL10, IL12B, IL15, IL15RA, IL18, IL18R1, IL1A, IL1B, IL2, IL21, IL27, IL27RA, IL2RG, IL33, IL36G, IL4, IL4I1, IL6, ILDR1, INHBB, INPP5A, INPP5K, INSIG2, INSR, INTS3, IQGAP3, IRAK4, IREB2, IRF1, IRX3, ISG15, ISG20, ISLR2, ITGA5, ITGA8, ITGAM, ITGB2, ITGB5, ITGB6, ITIH6, ITPK1, ITPKB, ITPR3, ITSN2, JAK2, JAM2, JAM3, JAML, JDP2, JMJD6, JUN, JUNB, KALRN, KANSL3, KAT2A, KAT6A, KCNA5, KCNAB1, KCNB1, KCNC2, KCNE1, KCNE4, KCNG2, KCNJ12, KCNJ3, KCNJ6, KCNJ8, KCNMB1, KCNQ3, KDELR3, KDM1A, KDM3B, KEAP1, KHDRBS2, KIF1A, KIF25, KIF2B, KIFAP3, KIR2DS1, KISS1, KISS1R, KIT, KITLG, KLHL10, KLK5, KLRC1, KLRC2, KMT2A, KMT5B, KNG1, KRAS, KRT1, KRT10, KRT13, KRT77, KRTAP4-3, LAMB2, LAMP1, LAMP3, LAP3, LAPTM5, LARGE1, LARGE2, LATS1, LCE2B, LCE2D, LDAH, LEF1, LEMD3, LGALS9, LGI3, LGMN, LHCGR, LHX1, LHX2, LIF, LIG4, LILRA5, LIME1, LIMK2, LIN28A, LIPE, LMAN2, LOXL2, LPIN2, LPL, LPO, LRGUK, LRP12, LRP4, LRP5, LRP6, LRRC4B, LRRC52, LRRC8A, LRRK2, LRRTM2, LRRTM3, LSM1, LTBP3, LTBR, LTN1, LUC7L3, LUM, LYST, MACROH2A1, MAD2L1, MAFB, MAFG, MAGEF1, MAGEL2, MAGT1, MAN1A2, MAP1A, MAP1B, MAP2K2, MAP3K2, MAP6D1, MAPDA, MAPK1, MAPK10, MAPK14, MAPK3, MAPK4, MAPK8, MAPKAPK5, MAPRE2, MAPT, MARK2, MAST1, MAVS, MBOAT2, MC3R, MCM6, MCM9, MCOLN1, MCOLN2, MDFIC, MDK, ME2, MECP2, MED16, MED17, MED24, MED31, MEGF10, MELTF, MET, METAP1, METTL3, MFAP1, MGAT3, MGAT4D, MIDN, MIF, MINDY3, MIOX, MKKS, MKS1, MLH3, MMAA, MMP1, MMP14, MMP15, MMP2, MMP20, MNAT1, MOB3C, MOS, MPPED2, MPV17, MRC1, MRGBP, MRGPRE, MRPL11, MRPL17, MRPL3, MSL3, MSN, MSR1, MSRB2, MT-ATP8, MT-ND1, MT-ND2, MT-ND3, MT1G, MT3, MTM1, MTSS2, MTTP, MUC1, MUC16, MUL1, MYBL2, MYBPC1, MYCBP2, MYH9, MYL4, MYLK2, MYO16, MYOF, MYORG, MYOZ2, MYRIP, NADK2, NAGLU, NBEAL2, NCK1, NCOA7, NCSTN, NDFIP1, NDP, NDUFA12, NDUFA9, NDUFAF1, NDUFB3, NDUFB4, NDUFB9, NDUFS6, NECTIN2, NEDD4, NEK7, NES, NF2, NFATC4, NFYC, NGFR, NHERF1, NLGN1, NLK, NLRP6, NLRP8, NOBOX, NOD2, NODAL, NOG, NOLC1, NOP53, NOS1AP, NOTCH1, NPC1, NPHP1, NPPA, NPPC, NPR2, NPTN, NPY1R, NPY5R, NR0B1, NR3C1, NR4A3, NR5A1, NRAS, NRCAM, NRDC, NRG3, NRP1, NSUN4, NTF3, NTF4, NTN1, NTSR1, NUCB1, NUDT5, NUMA1, NUP37, NUP43, NUP50, NUP62, NUP62CL, NUPR1, OBSL1, OCIAD2, OLR1, OPLAH, OPN5, OPRK1, OPRM1, OR14L1, OR2T34, OR4C46, OR5AS1, OR5M11, OR5M3, OR6Q1, OR7A10, OR8H1, OR8I2, OR8J1, OR8U9, OSBPL5, OSM, OSR1, OTULIN, OXTR, P2RX3, P2RX4, P2RX7, P2RY1, P2RY12, PAFAH1B1, PAGE4, PAK1IP1, PAPPA, PAQR3, PARL, PARP14, PATJ, PAX2, PAX3, PBRM1, PC, PCARE, PCBD2, PCDHB10, PCDHGA3, PCK2, PCNA, PCNT, PCSK6, PDCD1LG2, PDE4B, PDGFA, PDGFB, PDGFC, PDGFD, PDPK1, PDX1, PDZD8, PDZK1IP1, PERP, PEX19, PEX6, PFKFB2, PFN1, PGF, PGK1, PGK2, PGM5, PGR, PHACTR4, PHC1, PHF5A, PHIP, PHOSPHO1, PI4K2A, PIAS3, PIAS4, PICK1, PIGA, PIGN, PIGO, PIGS, PIK3C2B, PIK3C3, PIK3CD, PIK3R2, PIK3R4, PIKFYVE, PIM3, PINK1, PKIA, PKLR, PKMYT1, PKN1, PKP1, PLA2G12B, PLA2G6, PLAUR, PLCG2, PLD1, PLD4, PLEKHA1, PLK1, PLPP1, PLPP3, PLSCR1, PLSCR2, PLSCR3, PLXNA3, PLXNB2, PLXND1, PMF1, PMPCA, PNPLA2, PNPLA8, POLA1, POLE3, PON1, PPARA, PPARD, PPARGC1A, PPARGC1B, PPEF2, PPM1F, PPM1N, PPP1CA, PPP1R3C, PPP1R9B, PPP2CA, PPP2R2B, PPP3CA, PPP3CC, PPP5C, PRDM1, PRDM14, PRDX2, PRELID1, PRELP, PREPL, PRIMPOL, PRKAA1, PRKAA2, PRKACG, PRKAG2, PRKAG3, PRKAR1B, PRKCB, PRKCD, PRKCE, PRKCI, PRKCZ, PRKD2, PRKDC, PRKG1, PRKN, PRMT1, PRND, PRNP, PROK2, PRPF40B, PRSS2, PSD4, PSEN1, PSMA5, PSMA6, PSMB2, PSMB3, PSMB4, PSMB7, PSMC2, PSMC6, PSMD1, PSMD11, PSMD2, PSMD6, PSMD7, PSMD8, PSMF1, PTEN, PTGES, PTGES2, PTK2, PTK2B, PTPN11, PTPN18, PTPN6, PTPRF, PTPRK, PTPRO, PTPRS, PUM2, PURA, PUS7, PWWP2A, PYDC2, PYY, QKI, QRFP, RAB11FIP2, RAB26, RAB29, RAB38, RAB3A, RAB7A, RABGAP1, RAC1, RAD51D, RAF1, RALGDS, RAN, RARB, RARS1, RASA3, RASAL1, RASGRP1, RB1, RBCK1, RBM15, RBM22, RBP2, RBPJ, RCAN1, RCC2, RCHY1, RDH11, RDH13, RDH5, RDX, REC8, RECQL5, REG3G, REM1, REST, RFC5, RFNG, RGN, RGS4, RGS8, RHBDD3, RHBDF1, RHOG, RIC8A, RICTOR, RIN3, RIPPLY1, RIT2, RNASEK, RNASEL, RNF111, RNF139, RNF152, RNF183, RNF185, RNF207, RNF8, ROBO3, ROCK2, RP1, RP2, RPA4, RPL10A, RPL10L, RPL13A, RPL18, RPL23, RPL23A, RPL26, RPL29, RPL35, RPL35A, RPL37A, RPL39L, RPL8, RPLP0, RPLP1, RPLP2, RPS2, RPS24, RPS27A, RPS27L, RPS3, RPS6, RPS6KB1, RRS1, RSPO2, RSPO4, RTN4R, RUNDC3A, RUNX1, RUNX2, RXFP2, RYR3, S100B, S1PR2, SACK1C, SALL1, SAR1B, SASH1, SAXO6, SCARB1, SCG2, SCN2B, SCN4B, SCN5A, SCO2, SCP2, SCRG1, SCRIB, SDC2, SDCBP, SDHD, SDS, SEC16B, SEH1L, SELENOT, SEMA3F, SERBP1, SERINC5, SERPINA10, SERPINA3, SERPINB6, SERPINF2, SERPING1, SETD1B, SETD2, SETSIP, SFMBT1, SFPQ, SFRP2, SFRP4, SFTPD, SGF29, SH3GL3, SHANK2, SHH, SHLD3, SI, SIGIRR, SIRT1, SIRT2, SIX1, SKA1, SKAP1, SKI, SLAMF1, SLC12A3, SLC12A4, SLC13A5, SLC15A2, SLC16A1, SLC16A11, SLC1A4, SLC1A7, SLC22A13, SLC22A9, SLC25A12, SLC25A4, SLC26A2, SLC26A6, SLC28A1, SLC29A4, SLC2A5, SLC30A7, SLC35B2, SLC35B3, SLC38A2, SLC38A5, SLC38A8, SLC39A1, SLC45A4, SLC4A9, SLC50A1, SLC67A1, SLC6A12, SLC6A17, SLC6A2, SLC6A4, SLC6A6, SLC6A9, SLC71A1, SLC7A8, SLC9A1, SLC9A6, SLCO1B1, SLF1, SLIT2, SLIT3, SMAD1, SMAD2, SMAD3, SMAD4, SMAD7, SMARCC1, SMIM14, SMOC1, SMTNL2, SMYD1, SNAPIN, SNCA, SNCB, SNX3, SNX9, SOCS1, SOD1, SOD2, SORBS2, SORT1, SOSTDC1, SOX2, SOX30, SOX9, SP1, SP100, SP3, SP8, SPCS1, SPG11, SPIRE1, SPMIP10, SPOCK3, SRC, SREBF1, SRGAP2, SRI, SRP14, SRPK2, SRSF12, SSB, SSR1, ST13, STAG3, STAT5B, STAU2, STBD1, STIL, STING1, STK39, STOM, STOML2, STRADB, STRAP, STT3B, STX16, STX3, STX8, STXBP1, STXBP3, SULF1, SULT1A3, SULT1A4, SUN1, SUPT3H, SURF4, SVBP, SVIL, SWI5, SYBU, SYNDIG1, SYNGR3, SYNJ1, SYT11, SYT12, SYT7, SYT9, TACR2, TAF1L, TAF3, TAF7, TAFA5, TAPBP, TAS2R9, TBCK, TBR1, TBX20, TCFL5, TCHHL1, TCP1, TCTN3, TDG, TEAD4, TEK, TENT5B, TERT, TESK1, TFAM, TFAP2A, TFIP11, TFRC, TGFA, TGFB1, TGFB2, TGFB3, TGFBR1, THBS4, THEM5, THNSL2, THOC5, THPO, TIAM2, TIFAB, TIGAR, TIMP2, TIPARP, TIPRL, TIRAP, TJP1, TKFC, TLK2, TLR4, TLR9, TM9SF2, TMC8, TMED10, TMED2, TMEM182, TMEM231, TMEM53, TMEM63A, TMEM67, TMOD4, TMT1A, TNF, TNFAIP6, TNFSF14, TNFSF4, TNIP2, TNNI1, TNNI3, TOB2, TOGARAM1, TOMM70, TOP3A, TOPBP1, TOR1AIP2, TP53, TP53INP1, TP73, TPCN1, TPCN2, TPM3, TPPP2, TRAF3, TRAF3IP2, TRAF6, TRAPPC3, TRAPPC6B, TREM2, TRH, TRIM32, TRIM36, TRIM39, TRIM40, TRIM75, TRIML1, TRMT1, TRMT10B, TRPM2, TRPV4, TSC1, TSPO, TSPY4, TSR1, TST, TTC23, TTC7A, TTK, TTLL12, TTYH2, TUBB2B, TUBGCP2, TUBGCP6, TWF1, TWF2, TWIST1, TYMP, TYMS, TYRP1, UBA52, UBAC2, UBB, UBC, UBE2N, UBQLN1, UBR3, UBR5, UBTF, UBXN10, UBXN7, UCHL5, UCMA, UCN, UGT1A4, ULK1, UNC13A, UNCX, UQCRQ, USP10, USP19, USP29, USP31, USP32, USP36, UTP4, UTRN, VAMP1, VAMP2, VAMP8, VAX1, VCAN, VCP, VIM, VPS13B, VPS35, VPS41, VPS72, VRK3, VTI1A, VTN, WAS, WASHC3, WDFY4, WDHD1, WEE1, WFDC11, WNK3, WNT1, WNT10B, WNT11, WNT16, WNT3, WNT3A, WNT5A, WNT9A, XCL1, XPC, XPO5, XRCC3, XRCC5, XYLT2, YOD1, YRDC, YWHAB, YWHAG, ZBTB1, ZBTB16, ZBTB7B, ZC3H7B, ZC3HAV1, ZCWPW1, ZDBF2, ZDHHC1, ZDHHC14, ZDHHC22, ZDHHC5, ZFAND2A, ZFYVE27, ZNF207, ZNF335, ZNF501, ZNF707, ZNF875, ZP3, ZPR1, ZWILCH

Column: mmc5.xlsx-h_all_v2022_1_Hs_symbols-Unnamed_105
Genes (1713): AAAS, AACS, AARS1, AASDH, ABCA3, ABCB10, ABCB7, ABCD3, ABT1, ACAD10, ACD, ACE, ACE2, ACMSD, ACP5, ACRBP, ACSL1, ACSL3, ACTA1, ACTA2, ACTB, ACTL6A, ACTL6B, ACVR2A, ADAM12, ADAM15, ADAM29, ADAM32, ADAMTS3, ADAMTSL2, ADAP2, ADCY1, ADCY7, ADCYAP1, ADD2, ADIPOQ, ADIPOR2, ADORA2B, ADRA1A, ADRA2B, ADRB3, AGER, AGO1, AGO2, AGRN, AGT, AHCY, AHCYL1, AHR, AICDA, AKAP5, AKAP8L, AKIRIN2, AKR1C4, AKT1, AKT1S1, AKT2, ALCAM, ALDH1A1, ALDH1A2, ALG10B, ALG5, ALK, ALOX5, ALS2CL, AMIGO2, ANAPC11, ANAPC5, ANG, ANKLE1, ANKRD17, ANO1, ANO6, AOC1, AP1M1, AP1M2, AP1S1, AP2A1, AP2S1, APBB1, APC, APOA1, APOB, APOBEC3B, APOE, APOL1, AQP1, AQP5, AQP6, AREG, ARFGAP2, ARFIP2, ARHGAP35, ARHGEF10L, ARHGEF15, ARHGEF18, ARID1B, ARID2, ARID5A, ARK2C, ARL13B, ARL6IP6, ARRB2, ARSB, ARX, ASB2, ASIC3, ASTN1, ATAT1, ATF3, ATG16L1, ATL3, ATP13A2, ATP13A5, ATP1A2, ATP1A4, ATP1B1, ATP2A3, ATP2B4, ATP2C2, ATP5MF, ATP6V0A2, ATP6V0C, ATP6V0D2, ATP6V1B1, ATP7A, ATP8A2, ATP9B, ATPSCKMT, ATXN1, AUP1, AURKA, AVPR1A, AXIN2, AXL, AZGP1, AZIN2, B3GNT4, B4GALT4, BABAM2, BAG5, BAK1, BARD1, BAX, BCAR1, BCL2, BCL6, BCL9L, BDH2, BDKRB2, BECN1, BHLHE40, BIN1, BMP4, BMP5, BMP7, BMPR1A, BRAT1, BRCA1, BRD7, BRK1, BRMS1, BTC, BUB1, C10orf90, C1D, C1QA, C1QBP, C1QTNF12, C2CD3, C6, C8G, C9orf78, CABP4, CACNA1B, CACNA1C, CACNA1I, CACNB3, CACNB4, CADM4, CALHM3, CALM1, CALM2, CALY, CAMK2D, CAMK2G, CAMK4, CAMP, CANT1, CAPN10, CAPZA3, CARD9, CASP10, CASP2, CASP9, CASQ1, CATSPERD, CAV2, CAV3, CBARP, CBL, CBX1, CBX4, CCDC57, CCDC80, CCDC88A, CCK, CCL11, CCL25, CCL27, CCL3, CCL4, CCL5, CCN2, CCND3, CCNI, CCP110, CCR2, CCR3, CD1A, CD200R1, CD209, CD276, CD300C, CD36, CD3E, CD40LG, CD47, CD55, CD74, CD81, CD8A, CD8B, CDC20B, CDC23, CDC42, CDC42EP4, CDC7, CDCA8, CDH2, CDH22, CDK1, CDK2, CDK5R1, CDK5RAP2, CDK5RAP3, CDKN2A, CEACAM20, CEBPA, CELF1, CENPI, CENPK, CENPL, CENPN, CEP131, CEP55, CES3, CFB, CHAC2, CHCHD10, CHCHD2, CHCHD6, CHD2, CHD3, CHD5, CHD8, CHD9, CHI3L1, CHMP4B, CHMP4C, CHRM3, CHRM5, CHRNA1, CHRNA10, CHRNA3, CHRNA5, CHRNA7, CHRNB2, CHRNB3, CHRNG, CIDEA, CILK1, CILP2, CIT, CITED1, CLASP1, CLASP2, CLCA4, CLCN6, CLDN15, CLDN23, CLN3, CLSTN3, CLTA, CLU, CMTM1, CNBD2, CNOT12, CNOT4, CNOT9, CNTF, COL13A1, COL1A1, COL3A1, COL4A4, COL4A6, COMT, COPG2, CORO1A, COX10, COX6B1, COX6B2, COX8A, CPE, CPLX2, CPNE3, CPNE8, CPNE9, CPS1, CPSF7, CR1, CREB3L2, CREB3L3, CREBBP, CREBZF, CREM, CRHBP, CRIP1, CRK, CRNN, CRPPA, CRTAM, CRY2, CRYAB, CSF1, CSH1, CSH2, CSN1S1, CSPG4, CST3, CTAGE1, CTDSPL2, CTHRC1, CTNNB1, CTNS, CTSZ, CUL1, CUX2, CX3CL1, CX3CR1, CXCL10, CXCL12, CXCL2, CXCL9, CXCR1, CXCR5, CYB561A3, CYFIP1, CYP1A1, CYP1A2, CYP26B1, CYP26C1, CYP2S1, CYP39A1, CYP4F12, DAG1, DAZL, DBH, DBN1, DCAF12L1, DCTN1, DCTN3, DDIT3, DDOST, DDRGK1, DDX39A, DECR2, DERL1, DGAT2, DGKG, DGKQ, DHPS, DHRS7, DHX15, DHX35, DHX36, DHX9, DIAPH2, DIO3, DIP2A, DIS3L, DISC1, DKK1, DKK4, DLD, DLG1, DLG4, DLL1, DLL4, DMP1, DMRTC2, DNAAF2, DNAH6, DNAH8, DNAH9, DNAI1, DNAJA4, DNAJC18, DNAJC24, DNASE1L3, DNHD1, DNM1, DNM3, DOCK10, DOCK2, DOCK3, DPYS, DPYSL2, DRAM2, DRAXIN, DRD2, DRD4, DRD5, DSC1, DSC2, DSCAM, DSG1, DTYMK, DUSP1, DUSP3, DVL3, DYNC2H1, E2F1, E2F7, EAF2, EBI3, ECE1, ECT2, EDN1, EDNRA, EEF1AKMT3, EEF1E1, EEF2K, EFHC1, EFNA3, EFNB3, EGFL6, EGFL7, EGR1, EGR2, EIF2AK4, EIF3D, EIF4ENIF1, EIF5A, EIF6, ELAVL4, ELK1, ELOC, ELOVL2, ELOVL3, ELOVL4, ELP2, EMILIN1, EN1, ENDOG, ENG, EOMES, EP300, EPB41L3, EPHA3, EPHA4, EPHB4, ERBB2, ERC1, ERCC1, EREG, ERLIN2, ERN1, ESAM, ESCO1, ESR2, ESYT1, ETFDH, ETS1, EXOSC10, EXOSC3, EXT1, EYA2, EZH2, EZR, F11R, F2, F7, F8A3, FABP5, FAM107A, FAM3D, FANCA, FANCM, FAT1, FBXL15, FBXO24, FBXO6, FBXO7, FBXW7, FBXW8, FCER1G, FCN3, FDX2, FERMT2, FGF1, FGF10, FGF11, FGF2, FGF21, FGF8, FGF9, FGFR3, FHOD3, FITM2, FLAD1, FLNA, FLT3, FLT3LG, FMR1, FN1, FNIP1, FOLR3, FOS, FOXB1, FOXC1, FOXC2, FOXE3, FOXF1, FOXF2, FOXK1, FOXL1, FOXP1, FPR2, FPR3, FRK, FTL, FUCA2, FUT3, FXR2, FXYD1, FYN, FZD1, G6PC1, GAB4, GABRA4, GABRG3, GAD2, GADD45B, GADD45G, GAL, GAL3ST4, GALNT11, GALR3, GAPDH, GATA1, GATA2, GCLC, GCN1, GCNT1, GDF3, GDF5, GDNF, GEM, GEMIN2, GFI1, GFUS, GGA1, GGPS1, GHR, GHRL, GHSR, GJB5, GLA, GLS, GMCL1, GML, GMNN, GNAI1, GNAI3, GNAL, GNAQ, GNAS, GNG13, GOLGA8J, GOLT1B, GOT1, GPAM, GPER1, GPI, GPR151, GPR15LG, GPR183, GPR65, GPR68, GPT2, GPX1, GRAMD4, GREB1L, GREM1, GRIA4, GRIK4, GRIN1, GRIP1, GRK2, GRM5, GRN, GSDME, GSTA5, GTF2H5, GTPBP2, GUCY2D, GUF1, GXYLT1, GYS1, H2AB1, H2AC14, H2AC4, H2AX, H2AZ1, H2BC10, H2BC13, H2BC9, H3-3A, H3-4, H3C10, H3C12, H3C14, H3C15, H3C2, H3C3, H4C1, H4C11, H4C13, H4C14, H4C2, H4C3, H4C4, H4C5, H4C9, HABP2, HACL2, HAND1, HAP1, HAUS7, HAVCR1, HCN1, HCN3, HCRTR1, HDAC1, HDAC6, HDAC7, HERC4, HES5, HEXB, HEY2, HEYL, HGD, HIP1, HK2, HLA-DMA, HLA-DPA1, HLA-DQB2, HMGB1, HMGCS1, HMOX1, HNF1B, HNRNPK, HNRNPM, HNRNPU, HOMER1, HOXA5, HPCA, HPS4, HPX, HSD17B3, HSD3B2, HSF5, HSP90AA1, HSP90B1, HSPA13, HSPD1, HTR2C, HTR3C, HUS1, HYAL2, HYCC2, ICOS, ID1, ID2, IDH2, IER3IP1, IFIT3, IFNA6, IFNG, IFNL1, IFT57, IFT81, IGBP1, IGF1R, IHH, IKBKE, IKBKG, IL10, IL11, IL12A, IL12RB1, IL18R1, IL1B, IL2, IL20, IL23R, IL2RB, IL2RG, IL3, IL33, IL36B, IL4R, ILDR2, ING2, INHBB, INHBC, INPP5B, INPP5F, INS, INSIG1, INSR, INTS11, INTU, IPMK, IQANK1, IQGAP1, IRAK1, IREB2, IRF3, IRS2, ISCU, ISG15, ITGA9, ITGAL, ITGAM, ITGB3, ITGB6, ITPR1, ITPR3, JAG1, JAK1, JAK2, JAK3, JMJD6, JMY, JUN, JUNB, JUND, KAT2A, KAT6B, KCNA1, KCNAB2, KCNB1, KCNC2, KCNC3, KCND3, KCNE2, KCNG3, KCNIP1, KCNJ11, KCNJ13, KCNJ4, KCNJ8, KCNN4, KCNQ1, KCNQ5, KCNV1, KDELR1, KDELR3, KDM4C, KDM4D, KERA, KHSRP, KIF15, KIF18A, KIF18B, KIF20B, KIF2B, KIF4A, KIF5B, KIR2DL4, KIT, KLB, KLHL40, KLK8, KLRC3, KLRC4, KLRD1, KLRK1, KMT5B, KNL1, KRT1, KRT14, KRT3, KRT71, KRT74, KRTAP5-9, KRTAP6-1, KSR2, LAMA1, LAMA3, LAMB2, LAMB3, LAMP2, LAMP3, LAP3, LARS2, LBP, LCE3B, LCMT1, LDHC, LDLRAP1, LEO1, LEP, LGALS9, LGI3, LGR5, LHX6, LIF, LIG3, LIG4, LIMA1, LIMCH1, LIMS1, LMAN1, LMAN2, LMO2, LMOD3, LPAR3, LPGAT1, LPIN3, LRGUK, LRP1, LRP11, LRP2, LRP5, LRP6, LRRC43, LRRK2, LRSAM1, LSM3, LSM4, LTF, LTO1, LYN, MACROD2, MAD2L1, MAD2L1BP, MADD, MAG, MAGEA9B, MAIP1, MALT1, MAN1B1, MAP10, MAP1B, MAP1S, MAP2, MAP2K6, MAP3K12, MAP3K3, MAP4K4, MAPK1, MAPK3, MAPK8, MAPKAP1, MAPKAPK2, MAPRE2, MAPT, MARCHF8, MARK2, MAS1, MAT1A, MAU2, MAX, MBD1, MBNL3, MBP, MC3R, MCM7, MCM8, MCOLN1, MDK, MECP2, MED1, MED26, MEF2C, MEFV, MEGF8, MEN1, MET, METTL23, MFAP2, MFN2, MGAT5, MGST2, MICAL2, MIF, MITD1, MITF, MLC1, MLLT11, MME, MMP12, MMP2, MMP20, MMP9, MMRN1, MMRN2, MRE11, MREG, MRGPRF, MRM3, MRPL12, MRPL49, MRPL9, MSH2, MSH5, MSN, MSX1, MT-CO1, MT-ND2, MT-ND3, MT-ND4, MT1H, MTCL1, MTNR1B, MTOR, MTRFR, MTUS2, MTX1, MUC1, MUC12, MUCL1, MVB12B, MYBPC3, MYC, MYH10, MYH3, MYH9, MYL6B, MYLK3, MYO15A, MYO18B, MYO1A, MYO1G, MYO3B, MYO5A, MYOCD, NABP2, NACC2, NAPRT, NAXE, NBN, NCAN, NCAPG2, NCAPH2, NCCRP1, NCF1, NCK1, NCKAP1L, NCOA4, NCR1, NDEL1, NDRG4, NDST4, NDUFA6, NDUFB4, NDUFB5, NDUFS8, NDUFV3, NECAB3, NECTIN3, NEDD4, NEDD4L, NEK2, NEU1, NEURL1, NF2, NFAT5, NFATC4, NFE2L2, NHERF1, NKX6-2, NLGN4X, NLK, NLN, NLRP12, NLRP2B, NLRP5, NLRX1, NMI, NMNAT1, NNMT, NOB1, NOD2, NODAL, NONO, NOP53, NOS1, NOTCH1, NOTCH2, NPHS1, NPPB, NPR2, NR0B1, NR1D1, NRARP, NRP1, NSDHL, NSF, NSMF, NSUN3, NSUN5, NTF3, NTHL1, NTM, NTN1, NTRK3, NTS, NUCB2, NUDT3, NUDT9, NUF2, NUP50, NUP58, NUP62, OAS1, OBSCN, OGT, OPRD1, OPRK1, OPRL1, OPRPN, OR10J5, OR2B11, OR2D3, OR2T10, OR4X2, OR5AR1, OR5J2, OR8K3, OR8K5, OR8U3, OR9I1, ORC5, ORM1, ORMDL1, OSBPL2, OSBPL6, OSBPL8, OSGEPL1, OSMR, OSR2, OTUD4, OTX2, P2RX1, P2RX2, P2RX5, P2RY1, P2RY10, PABPC1, PABPN1, PACRG, PACSIN2, PAFAH1B1, PAGR1, PAK1, PALM, PANK2, PARD6G, PATL2, PAX2, PBX1, PCDHB9, PCK1, PDCD10, PDE10A, PDE12, PDE4B, PDE4C, PDE4D, PDF, PDGFA, PDGFB, PDGFD, PDGFRA, PDLIM1, PDPK1, PDSS2, PDX1, PDXP, PDZK1, PEF1, PERP, PEX12, PEX6, PFKL, PFN1, PFN2, PGAM2, PGAP1, PGM1, PHB1, PHB2, PHETA1, PHF10, PHF2, PHF20, PHPT1, PI16, PICALM, PIF1, PIGC, PIGL, PIGW, PIGY, PIK3C2G, PIK3CA, PIK3CB, PIK3CG, PIK3R3, PINK1, PIP5K1A, PISD, PITPNM2, PITX1, PKN2, PKNOX1, PKP1, PLA2G10, PLA2G15, PLA2G3, PLA2G4F, PLA2G6, PLAAT1, PLAAT5, PLAT, PLAU, PLCL1, PLD1, PLEK, PLEKHF1, PLET1, PLG, PLK2, PLP1, PLPP2, PLSCR3, PLSCR4, PLTP, PML, PNP, POC5, PODN, POLB, POLD1, POLDIP2, POLG2, POLK, POLR1B, POLR3K, POMZP3, POPDC1, POR, PPA2, PPARD, PPARG, PPEF1, PPIA, PPM1L, PPP1R15B, PPP1R35, PPP1R3D, PPP1R3E, PPP1R3G, PPP2CA, PPP2R1B, PPP2R5A, PPP3CB, PPP3R1, PRAG1, PRDM1, PRDM16, PRDM9, PRG2, PRKAG2, PRKCD, PRKCE, PRKCI, PRKD1, PRKDC, PRKX, PRL, PRMT6, PRMT8, PRPF40A, PRPH, PRR7, PRSS58, PRXL2B, PSAP, PSEN1, PSMA3, PSMB2, PSMC2, PSMC3, PSMD11, PSMD5, PSMD6, PSME2, PTDSS2, PTEN, PTGER4, PTGIR, PTGS2, PTPMT1, PTPN11, PTPN22, PTPN6, PTPRB, PTPRC, PTPRD, PTPRM, PTPRQ, PTX3, PURA, PWP1, PYCARD, QTRT2, RAB10, RAB11FIP3, RAB13, RAB1A, RAB23, RAB27A, RAB30, RAB38, RAB3IP, RAB6D, RAB7A, RAD51D, RAET1G, RAF1, RALA, RAMP1, RANBP1, RANBP2, RANBP3L, RARA, RASGRP3, RASSF10, RBM22, RBM24, RBMS3, RBP3, RDH10, RECQL4, RECQL5, REG3G, RELA, RELN, REST, RET, RFFL, RGCC, RGL4, RGMB, RGPD4, RGS7, RHAG, RHOA, RHOBTB2, RIGI, RIPK2, RIPK3, RLN3, RMI1, RNASE8, RNF126, RNF13, RNF31, RPGR, RPIA, RPL10A, RPL12, RPL23, RPL29, RPL36AL, RPL39, RPL9, RPS19, RPS23, RPS3, RPS6, RPS6KA2, RPS6KB1, RPS6KB2, RPTN, RPTOR, RRAD, RRAS, RRM1, RUNX3, RUVBL2, RWDD1, RXRA, RYR1, S100A1, S100A12, S1PR3, SAMD7, SAMHD1, SASS6, SCCPDH, SCD, SCG2, SCIN, SCN10A, SCN5A, SCNN1B, SCTR, SCYGR1, SCYL2, SDC3, SDC4, SEC16A, SEC22B, SEC61A1, SELENOS, SEMA3B, SEMA4A, SEMA5A, SEMA5B, SEPTIN1, SERINC2, SERPINA5, SERPINB12, SERPINE2, SESTD1, SETD2, SF3A3, SF3B1, SFRP1, SFTPA2, SFXN1, SH2D1B, SHC1, SHC3, SHH, SHISA8, SHLD3, SHOX2, SHTN1, SI, SIDT1, SIGLEC9, SIGMAR1, SIM1, SIMC1, SINHCAF, SIRT1, SIRT7, SIX2, SIX4, SKA2, SKA3, SKP2, SLAMF1, SLAMF8, SLBP, SLC12A4, SLC13A5, SLC16A1, SLC1A2, SLC1A4, SLC1A5, SLC22A13, SLC24A2, SLC24A4, SLC25A4, SLC26A6, SLC2A1, SLC2A8, SLC2A9, SLC33A1, SLC34A1, SLC35H1, SLC36A3, SLC38A3, SLC39A8, SLC44A5, SLC45A1, SLC4A1, SLC4A4, SLC4A8, SLC5A1, SLC6A1, SLC6A11, SLC6A15, SLC6A19, SLC6A3, SLC6A7, SLC7A10, SLC7A8, SLC8A1, SLC9A5, SLFN11, SLIT2, SLURP1, SLX1B, SMAD2, SMAD3, SMAD7, SMC1B, SMCP, SMG6, SMO, SMOC2, SMR3B, SMUG1, SMURF1, SNAP25, SNAP29, SNCA, SNCAIP, SNF8, SNRNP70, SNTA1, SNX10, SNX4, SNX8, SOD2, SOST, SOSTDC1, SOX11, SOX13, SOX4, SOX8, SOX9, SP7, SPAG11A, SPAG4, SPARC, SPART, SPAST, SPATA6L, SPHK1, SPHK2, SPIDR, SPRED2, SPTAN1, SPTLC3, SQSTM1, SRF, SRI, SRP19, SRSF10, SRSF6, STAC2, STAG1, STAG2, STAMBP, STARD3, STAT6, STAU1, STK38L, STK39, STPG1, STRN, STX11, STX1B, STX4, STXBP2, STXBP4, STXBP5L, SUCO, SUFU, SULF1, SULT1A3, SULT2A1, SULT2B1, SUMO1, SYCP1, SYK, SYNE2, SYNGR3, SYNJ1, SYT11, SYT12, SYT4, SYTL2, TACR1, TAF6L, TAFAZZIN, TALDO1, TAOK3, TAP1, TARDBP, TASOR, TBC1D10A, TBC1D23, TBC1D8, TBCCD1, TBK1, TBX1, TBX21, TBXA2R, TCERG1, TCF21, TCP1, TENT4B, TERF2, TESK1, TEX11, TEX14, TFAP4, TGFA, TGFB1, TGFB2, TH, THAP4, THBS1, THOC1, THRSP, THY1, TIAM1, TICAM2, TIMP3, TINF2, TJP2, TLCD4, TLR1, TLR9, TM6SF2, TMED3, TMEM167A, TMEM175, TMEM178A, TMEM186, TMEM259, TMEM98, TMOD1, TMOD3, TMSB15A, TMSB15B, TNF, TNFAIP3, TNFRSF10C, TNFRSF10D, TNFRSF14, TNFRSF19, TNFSF11, TNFSF13, TNIP2, TNIP3, TNN, TNNI3, TNNT2, TNP1, TNPO2, TNRC6A, TOMM7, TOMM70, TOPBP1, TP53, TP53BP1, TP63, TPP1, TPPP, TPPP3, TPRN, TRAF5, TRAPPC9, TREM2, TREML4, TRH, TRIM21, TRIM29, TRIM35, TRIM37, TRIM39, TRIM50, TRIM62, TRIM71, TRIM72, TRIP13, TRMT10B, TRPM2, TRPM4, TRPM5, TRPV1, TSC2, TSEN34, TSN, TSPO, TSPY8, TTBK2, TTC8, TTLL12, TUBA1C, TUBB1, TUBB4B, TUBGCP4, TULP4, TUT4, TWF2, TWIST1, TXN, TYRP1, TYSND1, UBA52, UBE2C, UBE2J1, UBE2S, UBE2V2, UBE4A, UBQLN4, UCN3, UFL1, UGDH, UGT1A1, UHRF2, ULBP2, ULK2, ULK3, UMODL1, UNC80, UNG, UPF1, UPF2, UQCRHL, URB2, UROD, USP16, USP17L2, USP21, USP30, USP33, USP35, USP37, USP6NL, UTS2, VAMP2, VAPA, VAPB, VAV2, VCAM1, VCPIP1, VDR, VGF, VGLL4, VIM, VMA21, VPS25, VPS28, VPS4A, VPS52, VSIG4, WARS1, WAS, WDPCP, WDTC1, WFDC11, WFDC9, WIF1, WIPI1, WIZ, WLS, WNT10B, WNT2B, WNT3, WNT3A, WNT4, WNT5A, WT1, WWTR1, XBP1, XCL1, XCL2, XCR1, XIAP, XRCC1, XRCC3, YBX2, YEATS4, YES1, YTHDC2, YWHAE, YY1, ZC3H12A, ZCCHC14, ZFHX3, ZFP36L1, ZMYND11, ZNF207, ZNF619, ZNF639, ZNF786, ZNF830, ZPR1, ZW10
